Gene lists read by software from the paper's tables and supplementary files (Rummagene). Names were converted to human gene symbols, whatever the organism studied; row order is not kept.

Genes (57): PUM3, PAK1IP1, NOC2L, GAR1, DDX50, DKC1, NSA2, DDX18, MDN1, RBM28, DDX31, DDX27, NOP2, NIP7, RRS1, RPF2, WDR74, NHP2, RSL24D1, RPF1, BOP1, PPAN, DDX54, DDX56, SURF6, NLE1, EBNA1BP2, WDR18, PDCD11, NOC3L, NIFK, DDX55, FBL, PES1, GTPBP4, NMD3, NOP53, FTSJ3, DDX24, ZNF622, NOP10, GNL2, SNU13, NVL, RRP15, LSG1, BRIX1, SDAD1, WDR12, RBM34, GNL3, MRTO4, MAK16, NOP58, PWP1, NOP56, DDX51
Column: AN20758251-14-02-039.nxml--Unnamed_3
Caption: **Table**  Large ribosomal subunit assembly factors [20, 30]FunctionPDCD11RBM28DDX51DDX50DDX31DDX56DDX24DDX54GAR1NHP2NOP10DKC1NOP56NOP58FBLNHP2L1KIAA0020PWP1RBM34DDX27PAK1IP1PPANRRP15SURF6WDR74RRP1/NOP52RPF1MAK16NVLEBNA1BP2BRIX1BOP1WDR12DDX18NOC2LFTSJ3DDX55NOP2NIP7NOC3LPES1MKI67IPeIF6GLTSCR2RSL24D1GTPBP4MRTO4NSA2GNL3RRS1RPF2GNL2NLE1WDR18MDN1SDAD1Nmd3-containing particlesNMD3ZNF622LSG1

Paper: PMC9307984
